Paper: PMC6639381
Gene lists read by software from the paper's tables and supplementary files (Rummagene). Names were converted to human gene symbols, whatever the organism studied; row order is not kept.

Column: 41419_2019_1783_MOESM6_ESM.xlsx-Sheet1-Ref_gene; 41419_2019_1783_MOESM6_ESM.xlsx-Sheet1-Symbol
Caption: including 86 upregulated and 78 downregulated genes in FBXO30-depleted cells; (Fig. 1b; S3 and **S4 Tables**)  Supp Table 4
Genes (31): SOX2 PAWR PDP2 MAPK1IP1L SACS ANKRD33B SNX22 KIAA0319 MPZL1 SDHAF1 H2AC11 POU2F1 MARCKS MBNL3 TBC1D3I PURB ADNP GJB2 LINGO1 YDJC BLOC1S4 TNFSF15 JRK H2BC26 MYC ZNF84 TSKU RGPD4 MIDN SP5 EVA1B
